Paper: PMC7056874
Gene lists read by software from the paper's tables and supplementary files (Rummagene). Names were converted to human gene symbols, whatever the organism studied; row order is not kept.

Column: Table_2.xlsx-Sheet1-Table_S2_137_methylation-driven_genes_in_101_non-viral_HCC_patients
Caption: above was adopted to figure out 137 MDGs in non-viral HCC (Figure 2A and **Table S2**)  Detailed information of 137 MDGs figured out by MethylMix algorithm  Click here for additional data file
Genes (136): ABCG5 ACKR5 ACTRT3 ALDH1L2 ANGPTL1 ANGPTL3 ANGPTL7 APOA5 APOF ARL9 B3GALNT1 BCL6B BEND6 BSCL2 C1QTNF3 C1orf116 C3 C4B CARD6 CCNJ CLRN2 CNKSR1 CTHRC1 CYP2C19 DCAF4L2 DDX53 DKK3 DNAI3 DNAJC4 DYDC1 DYNLT5 ENTPD3 F2RL2 FAM50B FAS FCHSD1 FERMT3 FES FGFR3 FGFR4 FITM1 FURIN FUT4 FUZ GGT6 GNB4 GNRH2 GPAM GPR180 GPR75 GPR88 GPT GPX7 GSTM1 H2AC25 HIF3A IFITM1 IGF1 ISYNA1 JDP2 KLF4 KLHDC7B KRTCAP3 LCAT LDHB LIME1 LRFN4 LY75 LYL1 MAGEB16 MAGEB2 MARVELD1 METTL24 MFAP4 MGARP MKRN3 MOB3A MTHFD2 NHERF2 NHSL3 NPC1L1 NSUN7 OXT P2RY2 PHYHD1 PIP5K1C PLEK2 PLEKHH2 PPP1R14A PPP1R36 PZP RAB25 RABGGTB RAI1 RASL11B RASL12 RASSF7 RBP1 RCN3 RIPK3 RNF135 RPS6 SERP2 SERPINF2 SFN SHROOM4 SLC13A5 SLC25A36 SLC35G2 SLC7A13 SLC7A5 SP5 SPINT2 STEAP4 SUSD1 TAL1 TAT TBX18 TDO2 TFCP2 TGIF2LX TOR4A TPM2 TRIP10 TRPC1 TSPYL5 WBP1L ZDHHC4 ZFP82 ZNF418 ZNF43 ZNF471 ZNF568 ZNF577 ZNF625 ZNF701
